Source: Rummagene, which extracts columns of genes from supplementary tables. Genes are given as human symbols even where the study used another organism, and not in the table's order.

Genes (11): ALDH1A3, BCO2, TYR, CYP11A1, PMEL, FHL2, TECRL, ACACB, SMOC1, IYD, GPR143
Column: fphys-12-585089.nxml--Gene
Caption: most significantly differentially expressed genes, including 10 upregulated and 10 downregulated, are listed in **Table 4**  Detailed information of the top 20 most differentially expressed genesMALLGALR1CACNG1KRTAP19-2ACTC1MYL4FHL2BVESPOLD2FMODART7CISL1NRAPGNLYKRTAP10-4PRLHSERPINB1QPRTGZMASTARD4

Genes (19): ACTC1, STARD4, GZMA, MYL4, NRAP, GALR1, FMOD, ISL1, POPDC1, CACNG1, SERPINB1, KRTAP10-4, PRLH, FHL2, KRTAP19-2, MALL, POLD2, GNLY, QPRT
Column: fphys-12-585089.nxml--Other_Gene_ID

Genes (460): SPEF2, IGLL1, UNC5D, DAB1, RNF157, NOCT, SLC25A4, F13A1, UPK1B, SYT1, DLX4, RETSAT, SYT9, CCL4, SLC8A3, METTL24, GABRR3, FRAS1, FABP3, PPP4R4, GPR143, TNFRSF14, IL17C, UBAP2, SOSTDC1, SCX, MYL10, CCL17, KEL, HGF, HTR1B, FNDC1, HSD3B2, SFRP5, SLC47A2, CDC42EP3, PPP1R1C, RBM24, NRIP3, CFC1B, PNOC, CRTAM, GATA5, PLIN5, POLD2, QPRT, CNN1, ANKRD61, POPDC3, PLIN4, PLIN1, FSTL5, MYL4, CHAD, NPY4R2, PNMT, HEPACAM, RXFP3, CDH18, KLHL40, TAGLN, PENK, WIF1, ZIC3, ART1, ALDH1A3, ATP13A4, TCF21, LACTBL1, ACVR1C, ADH6, KCNH7, SERPINB1, CD180, LHCGR, PCP4, MMP13, KCNF1, NKAIN2, NETO2, SNX22, FMOD, SMOC1, PPP1R17, ELAVL4, ADAM22, MASP1, LUZP2, USH1C, LRP2BP, CCDC169, B3GALT1, IYD, SAMD9L, TTLL10, SLC6A15, FAM169A, GDF6, MMEL1, IL9, COL15A1, FIBCD1, HBG2, CTXN2, GTF2A1L, KCNH2, PLCXD3, TESPA1, PLEKHS1, IP6K3, RD3L, ADRA1A, STRA6, CIDEC, LRRC3B, SHROOM1, PITX3, TMCC2, UGT8, FRMPD3, GRID2, COL2A1, ATP6V0D2, SNCA, NTS, TBX22, PADI3, TNR, EEF1A2, SMOC2, MYH7B, ACTG1, GRM4, CAPN14, FMO3, EGR4, CBLN1, CAP2, AQP4, CAPS2, STYXL1, SLIT2, PRLH, EDAR, GZMA, FOS, SCG5, GPC6, R3HDML, FRMPD4, ARTN, LAMA2, TNNC2, RYR2, HHIP, TDRD9, MINAR1, CD2, EOMES, DLGAP2, STMN2, RBM20, BMP5, G0S2, FAM81A, DRAXIN, IHO1, TMEM132E, FXYD2, MYBPC1, CACNA1H, CACNG1, TMEM108, CILP2, MLPH, RALYL, NPTX1, ADAMTS5, TRPM3, ACTC1, ALDOB, CYP11A1, GPRIN2, VWA3B, OPRM1, MGP, RET, ALPK3, APC2, ACACB, MTUS2, KRTAP10-4, GBP7, TNMD, IGFALS, IGF2BP1, TMEM158, YJEFN3, LMO3, HSPA12B, JCHAIN, C1QTNF8, CNTN3, PCOLCE2, CCDC60, RSPO1, CRABP1, C5, AK5, ADRA1D, SHH, CLIC6, HNRNPK, CACNB2, FOXD1, MANSC4, WNT9A, STAB2, TAGAP, BHMT, GNLY, CSRP3, VWC2, DDO, EGR1, EGR2, SOX8, ATCAY, SMTN, BTLA, FRMD1, NR4A2, EMID1, SH2D1B, SLC16A3, ZNF366, RAD21L1, FRMD5, KCTD8, MAMDC2, PI16, SLITRK4, GNG4, CCNE2, SSTR2, DNER, ANKRD1, CLVS2, MME, SYN3, HHATL, MMRN1, P2RX1, ANKK1, MAFA, PCDHGA2, SLC6A2, BRINP1, XIRP1, PPEF1, TRAPPC3L, CCN1, GLI1, SH3GL3, CORO6, POPDC1, MBP, GJB1, PLA2G5, EFCAB11, SPOCK1, TLL2, COL20A1, KCNAB1, GZMK, INHBB, CLDN19, TRHDE, FGFBP2, SOX10, ADGRG7, LGR5, KCNV1, SHISAL2A, PPP1R37, ENO2, DNM2, TRIL, RXRG, TYR, AANAT, HSPB1, VIT, SLC38A4, LCN8, FOXI3, NINJ2, RIPPLY3, GABRP, NPY5R, MALL, C1QTNF3, MYL9, RSPO4, CA10, GMPR, TECRL, RGPD1, NPR3, FOXJ1, GSC, FGG, TRPC4, PLP1, GPR21, HABP2, PKP2, ST8SIA2, PRMT8, CCKBR, FHL2, BAALC, ADARB2, BMP8B, NFASC, LAMC3, NACAD, NRAP, TEKT5, NR4A3, ASB2, NEXN, KCNJ10, NELL1, OPTC, SLCO5A1, KLHL23, GDF10, PRKAA2, PNPLA2, SNCAIP, RASD1, MYOM1, LDB3, RGS13, EGF, ACTG2, TSPAN32, F7, SEZ6L, FAT3, COL25A1, MDGA2, PTCH2, CUTA, TPM1, GPR85, HSPB2, EBF2, LMX1B, ARHGEF1, DACT2, CXCL14, KIAA1549L, TES, SPAM1, FSTL4, ISL1, CTSH, CCL19, MSTN, CRH, CCDC69, CHGA, COMP, NEK5, DCSTAMP, ALDH1L2, HSPB7, CDHR2, ISLR2, DNAJB5, GNAZ, CDC7, PROX2, CCDC57, MLNR, APOBEC2, CDKN2B, DRP2, SLAMF8, SST, GAD2, SOX14, HMOX1, LRRTM4, ELN, WNT7B, LRRC26, SESTD1, LRTM2, MEF2B, LMX1A, TNNT2, HPS5, KRTAP19-2, TMC3, POPDC2, PMEL, NCS1, FHOD3, CDH10, NEK10, NEFL, GALR1, CBLN4, NLGN3, SYN2, TNNC1, ARPP21, CPB1, DES, MGARP, ACTA1, GRIK2, SPINK4, CSRP1, SAPCD2, NRGN, SH3GL2, PTPRQ, PDZRN4, CRISP2, SHISA6, FOXC2, HSPH1, RSPO3, SPON1, RAB3C, TMIGD1, CA4, APCDD1L, EPB42, STEAP1, BAG2, BMPER, THRSP, SYNM, FABP4, FREM1, KCNMA1, STARD4, CCL1, MYH11, SERPIND1, MGST2, ATF3, SOBP, DTNA, DCLK1
Column: Table_2.xls-Supplementary_Table_S2-Unnamed_1
Caption: of 23.03 and 23.01 M valid reads were obtained from s_light and s_deep, respectively (**Supplementary Table 2**)  Click here for additional data file

Paper: PMC8044320
